Paper: PMC10121224
Source: Rummagene, which extracts columns of genes from supplementary tables. Genes are given as human symbols even where the study used another organism, and not in the table's order.

Column: elife-83205-fig4-data1.xlsx-Sheet1-Figure_4-source_data_1_Differentially_expressing_genes_in_reserpine-treated_retinal_organoids
Caption: expressed between untreated and treated organoids at thresholds of 5% FDR and twofold change (**Figure 4—source data 1**)  Differentially expressed genes in reserpine-treated retinal organoids
Genes (355): ABCA5 ABCB1 ACAA1 ADA ADAM12 ADAM19 ADAMTS15 ADAMTS17 AKAP12 ALDH1B1 AMY2B ANGPTL4 ANLN ANXA2 ANXA5 APOBEC3C ARHGAP32 ARHGDIA ARPC1B ARPC4 ASNS AUNIP AXL B2M BBS9 BCL3 BCO2 BIRC5 BTN3A2 C12orf75 C1R CABP4 CADM2 CALD1 CALU CAMK1 CAMSAP1 CAP2 CAPN2 CAPS2 CASQ1 CAVIN1 CC2D2A CCDC180 CCN1 CCNB1 CCNB3 CD274 CD59 CDCP1 CDK1 CDK4 CDK6 CDKN3 CEBPB CENPN CENPW CLCF1 CLIC1 CLUL1 CMTM3 CNN2 CNTNAP4 COL28A1 COL4A1 COL4A2 COQ2 CPEB3 CSRNP1 CTC1 CTSB CTSC CTSZ CXCL12 CXCL16 CYP1B1 DCBLD2 DDX60 DHCR24 DIAPH2 DIAPH3 DNAAF19 DNMT3A DPP4 DTX3L DUSP23 E2F7 EIF2AK2 ELK3 EMP3 ESRRG EVA1A EXOSC8 F2R FABP5 FKBP10 FLNA FLNC FMN1 FN1 FOSB FOSL2 FPGT-TNNI3K FRMD6 FSTL3 GABBR2 GCC2 GEM GLCCI1 GMDS GNB4 GNG10 GNG5 GPR176 GPX8 GREM1 GRK7 GSTO1 GUCY1A2 HAUS8 HBEGF HELZ2 HERC5 HERC6 HHEX HLA-A HLA-B HLA-C HLA-E HSPA12A HSPE1 ICAM1 IER3 IFI16 IFI35 IFI6 IFIH1 IFIT1 IFIT5 IFITM1 IFITM3 IGFBP3 IKBIP IKBKE IL11 IL1RAP IL6ST IL7R INSYN2B IQGAP1 IRAK1 IRF9 ISG15 ITGA3 ITGA5 ITGB1 ITPRIP JPT2 JUN JUNB KIF1C KIF2C KLF6 KRT80 LAMC1 LAP3 LBHD1 LCP1 LGALS3 LGALS3BP LHFPL2 LIF LOC102724428 LOC102724560 LOXL2 LRIT3 LRP2 LRR1 LRRC8E LYPD1 MAFF MCM5 MCUB MDK MELK MFGE8 MIX23 MMP14 MOXD1 MSANTD3 MSN MTHFD2 MUC20 MYADM MYD88 MYH15 MYH9 MYO1E NANOS1 NCAM1 NDUFAF8 NEGR1 NFKBIZ NIBAN2 NIPSNAP3A NME2 NME4 NOP16 NPVF OLFM3 OPN1SW OSTC PARP14 PARP9 PCDH15 PCOLCE PDGFC PERP PFN1 PHLDA3 PHLDB2 PILRA PKD1L1 PLA2G4A PLAT PLCD4 PLEKHA4 PLIN3 PLP2 PLS3 PLSCR1 PLXDC1 PLXND1 PMAIP1 PMM2 POC1A PON2 POU2F1 PPARGC1B PPIP5K1 PPP1R14B PRPS2 PSMB8 PSMB9 PSME1 PSME2 PTTG1 PUM3 PYCR1 RAB13 RAB31 RAB32 RBMS1 RBP1 RCC1 RCN1 RFLNB RGS20 RGS4 RHOC RIGI RPL22L1 RPL26L1 RREB1 RSU1 S100A13 S100A16 S100A2 S100A6 S1PR3 SACK1G SAMD9L SAP30 SARNP SCARA3 SCD SCN9A SERPINA3 SERPINB8 SERPINE1 SERPINH1 SGIP1 SH3BGRL3 SHCBP1 SHFL SHISA5 SHROOM2 SIK1 SLC12A6 SLC25A27 SLC2A1 SLC3A2 SLC6A6 SMIM36 SNTB2 SNX7 SNX9 SOCS3 SP110 SPARC SPDL1 SPOCD1 SPOCK1 SQSTM1 STAT1 STC2 STEAP3 SYDE2 SYNJ2 SYTL5 TAGLN TAP1 TAP2 TCF7 TDRD6 TEX14 TGFB1 TGFBR2 TGIF2-RAB5IF THBS4 TIMP1 TMEM176B TMEM196 TMSB10 TNFRSF12A TNFRSF1A TPM2 TRIM21 TRIM22 TRIM34 TRIM6 TRIM69 TRIP13 TRPV1 TSC1 TUBA1C TUBB6 TXN TXNDC5 TXNRD1 TYMS UBE2L6 UGT3A2 UNC80 USP18 USP2 VAMP5 VAT1 VIM VMP1 WARS1 WEE1 WWTR1 YPEL2 ZC3HAV1

Column: elife-83205-fig4-data1.xlsx-Sheet1-Unnamed_7
Caption: expressed between untreated and treated organoids at thresholds of 5% FDR and twofold change (**Figure 4—source data 1**)  Differentially expressed genes in reserpine-treated retinal organoids
Genes (353): ABCA5 ABCB1 ACAA1 ADA ADAM12 ADAM19 ADAMTS15 ADAMTS17 AKAP12 ALDH1B1 AMY2B ANGPTL4 ANLN ANXA2 ANXA5 APOBEC3C ARHGAP32 ARHGDIA ARPC1B ARPC4 ASNS AUNIP AXL B2M BBS9 BCL3 BCO2 BIRC5 BTN3A2 C12orf75 C1R CABP4 CADM2 CALD1 CALU CAMK1 CAMSAP1 CAP2 CAPN2 CAPS2 CASQ1 CAVIN1 CC2D2A CCDC180 CCN1 CCNB1 CCNB3 CD274 CD59 CDCP1 CDK1 CDK4 CDK6 CDKN3 CEBPB CENPN CENPW CLCF1 CLIC1 CLUL1 CMTM3 CNN2 CNTNAP4 COL28A1 COL4A1 COL4A2 COQ2 CPEB3 CSRNP1 CTC1 CTSB CTSC CTSZ CXCL12 CXCL16 CYP1B1 DCBLD2 DDX60 DHCR24 DIAPH2 DIAPH3 DNAAF19 DNMT3A DPP4 DTX3L DUSP23 E2F7 EIF2AK2 ELK3 EMP3 ESRRG EVA1A EXOSC8 F2R FABP5 FKBP10 FLNA FLNC FMN1 FN1 FOSB FOSL2 FPGT-TNNI3K FRMD6 FSTL3 GABBR2 GCC2 GEM GLCCI1 GMDS GNB4 GNG10 GNG5 GPR176 GPX8 GREM1 GRK7 GSTO1 GUCY1A2 HAUS8 HBEGF HELZ2 HERC5 HERC6 HHEX HLA-A HLA-B HLA-C HLA-E HSPA12A HSPE1 ICAM1 IER3 IFI16 IFI35 IFI6 IFIH1 IFIT1 IFIT5 IFITM1 IFITM3 IGFBP3 IKBIP IKBKE IL11 IL1RAP IL6ST IL7R INSYN2B IQGAP1 IRAK1 IRF9 ISG15 ITGA3 ITGA5 ITGB1 ITPRIP JPT2 JUN JUNB KIF1C KIF2C KLF6 KRT80 LAMC1 LAP3 LBHD1 LCP1 LGALS3 LGALS3BP LHFPL2 LIF LOXL2 LRIT3 LRP2 LRR1 LRRC8E LYPD1 MAFF MCM5 MCUB MDK MELK MFGE8 MIX23 MMP14 MOXD1 MSANTD3 MSN MTHFD2 MUC20 MYADM MYD88 MYH15 MYH9 MYO1E NANOS1 NCAM1 NDUFAF8 NEGR1 NFKBIZ NIBAN2 NIPSNAP3A NME2 NME4 NOP16 NPVF OLFM3 OPN1SW OSTC PARP14 PARP9 PCDH15 PCOLCE PDGFC PERP PFN1 PHLDA3 PHLDB2 PILRA PKD1L1 PLA2G4A PLAT PLCD4 PLEKHA4 PLIN3 PLP2 PLS3 PLSCR1 PLXDC1 PLXND1 PMAIP1 PMM2 POC1A PON2 POU2F1 PPARGC1B PPIP5K1 PPP1R14B PRPS2 PSMB8 PSMB9 PSME1 PSME2 PTTG1 PUM3 PYCR1 RAB13 RAB31 RAB32 RBMS1 RBP1 RCC1 RCN1 RFLNB RGS20 RGS4 RHOC RIGI RPL22L1 RPL26L1 RREB1 RSU1 S100A13 S100A16 S100A2 S100A6 S1PR3 SACK1G SAMD9L SAP30 SARNP SCARA3 SCD SCN9A SERPINA3 SERPINB8 SERPINE1 SERPINH1 SGIP1 SH3BGRL3 SHCBP1 SHFL SHISA5 SHROOM2 SIK1 SLC12A6 SLC25A27 SLC2A1 SLC3A2 SLC6A6 SMIM36 SNTB2 SNX7 SNX9 SOCS3 SP110 SPARC SPDL1 SPOCD1 SPOCK1 SQSTM1 STAT1 STC2 STEAP3 SYDE2 SYNJ2 SYTL5 TAGLN TAP1 TAP2 TCF7 TDRD6 TEX14 TGFB1 TGFBR2 TGIF2-RAB5IF THBS4 TIMP1 TMEM176B TMEM196 TMSB10 TNFRSF12A TNFRSF1A TPM2 TRIM21 TRIM22 TRIM34 TRIM6 TRIM69 TRIP13 TRPV1 TSC1 TUBA1C TUBB6 TXN TXNDC5 TXNRD1 TYMS UBE2L6 UGT3A2 UNC80 USP18 USP2 VAMP5 VAT1 VIM VMP1 WARS1 WEE1 WWTR1 YPEL2 ZC3HAV1
